Gene lists read by software from the paper's tables and supplementary files (Rummagene). Names were converted to human gene symbols, whatever the organism studied; row order is not kept.

Genes (483): ABCD1 ABLIM3 ACSL1 ACSL5 ADGRG1 ADIRF ADK ADORA1 ADORA2B AGO3 AKTIP ALDH3B2 AMFR ANKS1A ANXA3 AP1B1 APLP2 APOBEC3B APOL6 ARAP2 ARF4 ARFGAP3 ARG2 ARHGAP29 ARHGAP32 ARHGAP45 ARHGDIB ARHGEF16 ARHGEF5 ASF1B ATF7IP ATP1A1 ATP2B4 ATP2C1 ATP6V0C B3GALNT1 B3GNT3 B4GALT5 BABAM1 BARD1 BCAS2 BCL10 BCR BRAF BRD1 BRIX1 BZW2 C19orf53 CAB39 CALR CAMK2G CAP1 CAPN1 CBLC CBY1 CCT6A CD59 CD9 CDCP1 CDH1 CDIP1 CDK14 CDS1 CENPU CEPT1 CHCHD2 CHKA CHPF CHST15 CITED2 CLCN3 CLDN7 CLIC1 CMTM6 CNKSR1 CNN3 COMT COPB2 COPG1 CSAG2 CSNK2B CSTB CTDSPL CTNNBIP1 CTNND1 CTSH CYB561 DAAM1 DAG1 DAP DAPP1 DDA1 DDR1 DDX17 DHCR24 DHX35 DIDO1 DLG1 DLG3 DLGAP4 DMPK DNAJB1 DNAJB6 DNAL4 DR1 DRAP1 DYNLT1 DYRK2 DYSF EDEM1 EFCAB14 EGFR EHD1 EIF4EBP2 ELMO3 EMP1 ENC1 ENSA EPCAM EPN2 EPN3 ERAP2 EVPL EXPH5 EXT2 F11R F3 FBLN1 FBXL12 FBXO28 FHL2 FKBP14 FKBP8 FOXJ3 FOXO3 FRYL FUT1 FUT3 FXYD3 FXYD5 FYN GAD1 GALNT3 GALNT6 GANAB GATA3 GGCT GID8 GJB3 GLUL GMEB2 GMIP GNA15 GNAI3 GNAS GOLGA2 GOLPH3 GPBP1L1 GPR87 GPSM2 GRAMD2B GRHL2 GRK2 GTPBP1 H2AZ2 HCAR3 HDAC1 HDAC9 HEBP2 HECA HES1 HK1 HK2 HMGCR HMGN1 HOMER3 HOOK2 HUS1 ICAM3 IGF2BP2 IL15RA IL27RA ING2 INPP4B ISYNA1 ITCH ITGA6 JAG2 JUN KBTBD2 KCNK5 KCNMB4 KCNN4 KCTD5 KDELR2 KDELR3 KDM2A KIF2C KLF11 KLHDC3 KLHL2 KLHL7 KLK8 KPNA6 KRT15 KRT19 LAD1 LAMA3 LAMB3 LDLRAP1 LGALS3BP LIMA1 LMO4 LOX LPAR2 LSR LY6D LYPD3 MACF1 MAEA MAFF MAN1A1 MAP3K5 MAPK11 MAPK13 MAPK14 MAPK3 MARCHF6 MARK1 MARK4 MAU2 MCCC1 MDFI MDK MED28 METTL4 MFN1 MFN2 MGMT MICALL1 MPEG1 MPZL2 MRPS17 MRPS6 MST1R MTF2 MTMR1 MYCBP MYH14 MYLIP N4BP1 NCF4 NDC80 NDUFA13 NDUFA6 NELFCD NF2 NFYA NINJ2 NIPBL NUDT4 NUP155 OGDH OSBP OSBPL1A OSBPL2 OSBPL3 OVOL2 P2RY2 PAIP1 PAK6 PALM2AKAP2 PAM PBX2 PCDH1 PDE4DIP PDGFB PDGFC PDP1 PEA15 PERP PEX19 PGM1 PIGT PIK3C2B PIK3CA PIK3R3 PIK3R4 PKN2 PLA2G12A PLAGL2 PLPPR2 POFUT2 POLR2F PPFIA1 PPL PPP1R13L PPP1R2 PPP2R3A PPP4C PPP4R1 PPP6R2 PRKCD PRKCH PRKCI PRKD2 PRRG2 PRRG4 PRSS22 PSD4 PSMG2 PTBP3 PTK7 PTPN2 PTPRE PTPRK PTTG1IP PTX3 PXDN QKI QPRT RAB17 RAB22A RAB25 RAB31 RAB8A RABGAP1 RAC1 RAD1 RAD51AP1 RALBP1 RALY RASA1 RBFOX2 RBX1 REPS2 RFC1 RFXANK RGL2 RGS19 RHOD RIPK4 RLF RNF11 RNF114 RPS2 RYK S100A14 S100A9 SBF1 SDC4 SDHA SEC14L1 SELENOW SENP5 SERPINH1 SERTAD2 SEZ6L2 SGSM3 SH3BGRL3 SH3GLB1 SH3GLB2 SH3TC2 SH3YL1 SIN3B SIPA1L1 SLC12A8 SLC2A10 SLC2A4RG SLC35A3 SLC35E1 SLC37A1 SLC7A6 SLCO5A1 SLPI SMARCA4 SMARCA5 SMURF2 SPATA2 SPINT1 SPRR1B SPTLC2 SRCAP SRF SRI SSH3 STAP2 STAU1 STX16 STX3 STX5 STYK1 SULT1A1 SULT1A2 SULT1A3 SUMO3 SUN1 SUN2 SVIL TACSTD2 TAF4 TAP2 TAPBPL TAX1BP1 TCFL5 TENT4A TFG TGFA TIAM1 TINAGL1 TJP2 TJP3 TMBIM1 TMC5 TMC6 TMED1 TMED10 TMED5 TMED9 TMEM131L TMEM39B TMEM40 TNFRSF12A TNFRSF21 TOP1 TPBG TPD52L2 TRA2A TRIB1 TRIM2 TRIM29 TRIM33 TRIM38 TRIM62 TRIOBP TSEN34 TSPAN13 TUFT1 TULP3 TWSG1 UBE2V1 UBE3A UBL5 UCKL1 UPF1 UPP1 URGCP USP48 USP49 VAMP8 VANGL1 VAPB VDR VEGFA VGLL1 WDR83OS WFDC2 WFS1 WIPI2 WNK1 YAP1 YES1 YKT6 YWHAB YWHAZ ZBTB11 ZBTB35 ZCCHC14 ZNF12 ZNF165 ZNF20 ZNF264 ZNF274 ZNF304 ZNF415 ZNF43 ZNF44 ZNF443 ZNF544 ZNF551 ZNF83 ZNF91 ZNF93
Column: 1471-2164-7-289-S2.xls-SAM_OUTPUT-Unnamed_2
Caption: identified a set of genes that predict sensitivity to EGFR TKI, outlined in Figure **2**  Additional File 2Sheet 1: Probesets excluded from the analysis because they did not align to a single transcript in a BLAST alignment analysis, as determined by Girard et al, manuscript in preparation.Sheet 2: SAM output, with parameters for analysis. These were probesets which were included in the subsequent GO analyses to determine deregulated signal transduction genes  Click here for file

Genes (640): AAAS AADAC AATF ABCC2 ABCC4 ABCG2 ABHD4 ACACB ACAT1 ACLY ACOT9 ACP1 ACTA2 ACTR1B ADCY9 ADD2 ADGRE1 ADPGK AGFG1 AGR2 AIFM1 AKR1B10 AKR1C1 AKR1C2 AKR1C3 AKR1C4 ALDH1A1 ALDH1B1 ALDH3A1 ALDH3A2 ALDH3B1 ANAPC5 ANXA2 ANXA6 AOPEP AP2A2 AP3S2 APBA2 APEX1 APOC1 APOH APRT AQR ARAF ARHGEF9 ARIH1 ARL2 ARL3 ARL5A ARRB2 ARSL ASB9 ASNS ASPH ATP2A2 ATP2B1 ATP5F1B ATP5MC1 ATP5MC2 ATP6V1B2 AVEN AVPI1 BAG1 BASP1 BBS4 BCAS3 BCCIP BCHE BCS1L BDNF BECN1 BEX3 BLMH BLTP2 BMP6 BRCC3 BTF3 C17orf75 C1QBP C1S CA12 CAAP1 CAMK1 CASP9 CBR1 CCDC22 CCT7 CDC123 CDC25B CDH2 CDK4 CDS2 CEP170 CERS2 CFH CFHR1 CGREF1 CHMP4A CHPT1 CHST10 CHST7 CHUK CIB1 CLASP2 CLN3 CLPX CLTC CLU CNTN1 COASY COCH COG2 COL5A2 COMMD4 COX11 COX15 COX5A CPS1 CREG1 CREM CRTAP CSGALNACT1 CSRP1 CSTF3 CTSL CUL4A CUTC CYB5R4 CYFIP1 CYFIP2 CYP24A1 CYP4F11 DAD1 DAZAP2 DCTN6 DDB2 DDC DDRGK1 DDX1 DDX10 DDX3Y DEAF1 DECR1 DENND10 DENND5A DESI2 DGKD DGUOK DHRS4 DHRSX DHX8 DIABLO DIP2C DIXDC1 DKK1 DLL3 DMTN DNAJC12 DNPH1 DOCK10 DOK4 DPP8 DPYSL2 DPYSL3 DYNC1LI1 DZIP1 ECHDC3 ECI2 EDN1 EEF1B2 EIF1 EIF1AY EIF2B4 EIF3A EIF3F EIF4A1 EIF4A3 EIF4B EIF4EBP1 EIPR1 ELMO1 ELOVL2 ELP1 ELP5 EMC7 EMC9 ENO3 EPHX1 ERLIN2 ETFA FADS1 FANCC FANCF FARS2 FBL FBN2 FBXL15 FBXO21 FBXO31 FDFT1 FECH FGB FKBP11 FKBP3 FMNL1 FST FTL G6PC3 G6PD GABRA5 GBA1 GBE1 GCNT3 GEMIN6 GGT1 GJA1 GLA GLDC GLOD4 GLRX GLRX2 GLRX3 GNB5 GNG11 GNPAT GOLGA7 GPI GPKOW GPRASP3 GPRC5C GPX2 GRB14 GSDME GSR GSTA4 GSTO1 GTF2A2 GTF2E2 GYG2 HARS2 HCCS HCFC1R1 HDGFL3 HGD HHEX HIBCH HILPDA HMOX1 HNRNPA3 HNRNPC HPGD HSBP1 HSD17B10 HSD17B11 HSPA12A HTATIP2 HTRA1 IARS1 ICE2 ID2 ID3 IDE IDH1 IDH3A IFT74 IFT88 IGBP1 IGFBP4 IL15 IMP3 IMPA1 INSL4 INVS IPO7 IRS2 ITGAE ITPA JADE1 KCTD9 KIAA0930 KLRG1 KYNU LAMC1 LAMTOR2 LANCL1 LBH LEPROTL1 LGSN LIG3 LMCD1 LPAR6 LPGAT1 LXN MAFG MAGED4 MAK16 MAN2C1 MAP1B MAP2K4 MAP2K6 MAP3K8 MAP7 MAPK1IP1L MAPRE2 ME1 METTL3 METTL5 MFF MID1IP1 MINPP1 MIPEP MIS12 MKKS MLH1 MLLT11 MLLT3 MLYCD MMS19 MPHOSPH8 MPPE1 MRM3 MRPL12 MRPL17 MRPL23 MRPL24 MRPL44 MRPL46 MRPS11 MRPS27 MSL3 MTCL1 MTMR9 MTRF1 MTUS1 MYG1 MYH10 MYO1E NAP1L1 NAP1L2 NARS1 NCOR1 NDUFS2 NEDD4 NEDD8 NEDD9 NEO1 NGDN NHLRC2 NIF3L1 NIPA2 NME2 NNMT NOLC1 NONO NOP10 NOVA1 NPAS2 NPLOC4 NPR3 NQO1 NQO2 NR0B1 NR4A1 NR4A2 NRCAM NRG1 NRSN2 NSMAF NSMCE4A NT5C NT5C2 NTHL1 NUAK1 NUAK2 NUBP2 NUDT11 NUDT13 NUP88 OPN3 ORC2 ORC4 OSGIN1 OXA1L PBK PBX1 PCBP2 PCDH9 PCK2 PCM1 PCNA PCSK6 PDCD11 PDCL3 PDE10A PDE1C PDE4B PDE4D PDHA1 PDLIM5 PELI2 PEMT PEX6 PFAS PFDN5 PFKFB3 PGAP4 PGD PGK1 PHKA1 PIGB PIGF PIGH PIN4 PIR PITPNA PLA2G4A PLCB4 PLP2 PMP22 PNMA2 POGLUT2 POLA1 POLR2C POLR2L POMZP3 POP5 PPM1D PPOX PPP1CB PPP3CC PPP3R1 PQBP1 PRAF2 PRDM13 PRDM4 PRDX1 PRDX3 PRDX4 PRKD1 PRKX PROCR PRR3 PSD3 PSMA1 PSMB5 PSMC4 PSMD14 PSMF1 PTEN PTP4A1 PTPRM PWP1 QDPR RAB11FIP2 RAB35 RAB36 RAB3B RAB40B RACK1 RAD51D RANGRF RAP1B RARB RASSF2 RB1 RBCK1 RBM23 RBM3 RECK REEP4 RFK RHOB RHOQ RIC8B RNASE4 RNASEH1 RND1 RNF34 RNF41 RNPEP RO60 RPGR RPL15 RPL27 RPL27A RPL4 RPL7 RPLP1 RPS13 RPS27L RPS4X RPS4Y1 RPS6 RRP8 RRS1 RSAD1 RSL24D1 RSU1 RTRAF RXYLT1 S100A3 S100A4 SACS SCCPDH SCD SCG2 SCML2 SDR39U1 SEC11A SEC23A SELENBP1 SERF1A SERPINB9 SERPINE1 SERPINE2 SESN1 SGK1 SH3BGRL SHLD2 SHTN1 SKIC8 SLC16A4 SLC22A3 SLC25A11 SLC25A15 SLC25A3 SLC27A2 SLC27A5 SLC30A5 SLC35D2 SLC35E3 SLC38A6 SLC39A14 SLC3A2 SLC7A11 SLC7A5 SLF2 SMAD2 SMARCD3 SMC1A SMOX SNAP25 SNAPC5 SNRPB SNRPB2 SNX1 SNX17 SNX5 SPAG7 SPATA20 SPATA7 SPG21 SPP1 SPR SQSTM1 SRC SSB SSH1 STAT4 STAU2 STOML2 STRADA STX2 STX8 STXBP1 SUPT4H1 SYNM TACC2 TALDO1 TARBP2 TBCE TBX3 TCF12 TCTN3 TDP2 TFB2M TFE3 TGFBRAP1 THADA THG1L THTPA TIGAR TIMM17B TIMM9 TKT TM2D3 TM4SF1 TMEM187 TMEM97 TNFRSF10B TNFRSF1A TNFSF9 TNKS TNPO1 TOB1 TP53I3 TRAF5 TREX2 TRIAP1 TRIM16 TRIM68 TSFM TSKU TSPAN4 TUBA1A TUBGCP2 TUBGCP5 TWNK TXN UBE2M UBOX5 UBXN8 UGDH UIMC1 USP11 USP15 USP3 USP9X USP9Y UTP18 UXT VDAC2 VIM VPS13C VPS33B VTN WASHC3 WASHC4 WDR12 WIPF1 WRN WT1 WWTR1 XPC XRCC5 YAF2 ZBTB20 ZDHHC11 ZEB1 ZNHIT3
Column: 1471-2164-7-289-S2.xls-SAM_OUTPUT-Unnamed_12

Genes (50): ADORA2B ARL3 ARL5A ASB9 BAG1 CAMK1 CAP1 DPYSL2 EDN1 ELMO1 GJA1 GLRX2 GMIP GNB5 GNG11 GPSM2 IMPA1 INPP4B IPO7 LPAR2 MAPRE2 MDK MST1R NPAS2 NSMAF NUDT11 P2RY2 PDE4B PDE4D PIK3R3 PRDX4 PRKCI PTK7 RAB35 RARB RBFOX2 RHOD RHOQ SNX1 SQSTM1 STX2 TACSTD2 TDP2 TGFBRAP1 TNFRSF10B TNFSF9 TRAF5 TXN VDR VEGFA
Column: 1471-2164-7-289.nxml--Gene
Caption: After GATHER annotation, **2**  Genes 1–50 of the 180-gene signature of EGFR TKI sensitivityADORA2BEPIMBAG1SNX1GLRX2ELMO1IMPA1PIK3R3PDE4DGNB5GNG11GMIPIPO7TACSTD2MDKEDN1NUDT11PRKCIMAPRE2RHOQP2RY2TNFRSF10BINPP4BEDG4ASB9SQSTM1TRAF5TNFSF9ARL5NPAS2MST1RARL3GJA1VEGFRBM9DPYSL2TGFBRAP1PDE4BRARBTTRAPGPSM2CAP1RAB35PTK7VDRTXNRHODPRDX4CAMK1NSMAF

Paper: PMC1660550
